Paper: PMC6831851 (part 1 of 3)
Source: Rummagene, which extracts columns of genes from supplementary tables. Genes are given as human symbols even where the study used another organism, and not in the table's order.

Column: mmc2.xlsx-NTERA_RNA-seq_DNLC_vs_ESCC-Unnamed_1
Caption: See also Figure S1 and **Table S1**  Table S1. Differentially Expressed Transcripts in DNLCs by Bulk RNA-Seq or scRNA-Seq, and C20orf24 Variants in CIV-Deficient Patient Fibroblasts from Whole-Exome Sequencing, Related to Figures 1, 5, S1, and Transparent Methods
Genes (1883): NFKBIZ, SNX3, IER2, UST, MMS22L, EPDR1, NHS, STIL, CHEK1, WDFY2, ABCB5, HOXA11, CKS1B, USP18, ANKRD36, CDCA2, POLQ, PTX3, PPP1R16B, LIPH, STYK1, LIN28A, FAM3A, GRK3, NHSL2, NEDD4, BCAT2, PCYT2, FLT4, IGFBP6, PTPN13, GPR19, NAA38, AGT, SAMD8, CA11, HECTD2, IGSF9, USP13, TMEM106C, SLC16A2, KIF7, FRY, TINAGL1, OSGIN1, MCM7, RIC1, MINDY2, FRMPD4, TNFRSF19, ANPEP, NEK2, ICE2, NUDT14, CDON, DIRAS2, KLHL4, CPAP, MFAP3, CST5, ZNF805, ACER2, PRUNE2, CCDC80, LTB4R2, S1PR1, ATP6V0D1, PPP1R7, KIAA1958, PRADC1, MAPK8IP2, API5, SV2B, SPSB4, COL25A1, UNC5C, COCH, C3AR1, KCNMA1, GMPPA, ACACB, HAVCR2, GATB, STRA6, TASOR2, SLAMF8, PLPPR3, PLAAT4, TOPBP1, ADCY7, DCLK1, ZBED5, FLRT2, GJC1, DNMT3B, SLC25A18, EOMES, EXO1, TMEM38A, RGS9, PLEKHA8, SPATA17, TXNL4A, CGN, NR6A1, PSMB10, UBASH3B, SPIN4, NDC80, NCAPG, ADCK5, KHDRBS3, PTGR3, CKAP2, PARP14, RNF207, RIPOR3, SPX, TCIM, NT5E, TMEM200C, IL1B, NFIB, SMOC2, ZNF608, UBA52, KIF18B, RHOBTB1, SLC45A2, TPGS1, PRRT2, BLOC1S1, GPX8, EHD2, PTCH1, RMI2, CADPS, PEBP1, CMPK2, CDCA3, PNPT1, HOXA4, LXN, LFNG, CNTN6, MCM8, GALM, NEFM, MAP3K21, CSGALNACT1, TMEM40, PEG10, CCDC154, ZFP30, MSI1, NUF2, COMMD3, MYOCD, RAPH1, DMAC1, PRR12, IVL, ADAMTS9, ADGRB1, FAM169A, CER1, MPPED2, CRABP1, L3MBTL4, CYP27C1, ZNF43, SFMBT2, RDH10, TPX2, USE1, SALL3, UBL5, CACNG4, NICOL1, GAL, RTKN2, AASS, MOB3B, RFWD3, COLGALT2, SERTAD3, ASAP2, WFDC1, COTL1, PCMTD2, METTL26, NDUFAF2, H1-2, ATP5F1D, OPCML, ST3GAL5, CPNE7, GPRC5B, CST2, LIN37, YEATS2, EME2, ZKSCAN8, AKAP6, PVALB, EGFR, STON1, FAT4, RHOC, CHI3L1, PTAR1, LOX, SAMD11, MFAP5, ACP5, SERPINB2, KLRD1, APOOL, E2F7, MTBP, COL5A1, FOXF1, MSRB3, GRIA1, HEATR1, SLC1A1, CEP55, CCNB2, RAP1GAP2, SLC6A17, MYCN, SENP7, QSER1, BCL2L11, MOB2, SGCA, FAT3, ZGRF1, NTRK3, RAD51, SF3B5, STK38L, HELZ2, OSBPL10, RAP1GAP, ELOVL2, RGPD8, CD248, EPB41L2, CSNK1G3, EIF2AK2, SUCO, SLFN13, LMO7, FAM91A1, NIPAL1, ETS1, HDHD3, PRSS23, PCOLCE, MRPL55, FHOD3, PRR5, STXBP6, PRRC2B, KIAA2012, KRT18, ADAM33, ADGRG6, IL7R, SFRP2, GPX4, SGIP1, TALDO1, MOXD1, SPEN, GSE1, CDT1, IFITM1, HOXB5, POLE, RELL2, FANCI, CNN1, MT-ND6, GRK5, APOLD1, AMIGO2, FAM50A, PLSCR1, WNT3, LYRM9, NDUFS5, LAMP3, PYHIN1, KMT2D, DCX, RPP25, HMGN5, VTN, PLA2G4A, TRDMT1, MYO1D, CA8, DAAM2, AQP1, LRP12, MME, NOX4, PRR11, SLC6A9, ARHGAP9, EPB41L3, HOXB7, HUNK, KIF22, TFDP1, SLC25A1, ANKRD24, TBC1D5, NAV2, HECTD4, STAT1, HERC6, ADAMTS3, DHCR24, S100A13, MAFB, GABRA2, TRAM2, CX3CL1, NRN1, EPSTI1, KLHL13, CAMK1G, GCH1, CDCA5, FANCA, PM20D2, BIRC5, ZBTB39, RASA1, SMIM29, LIMCH1, LAMTOR2, AGO2, CDYL2, ROGDI, KLF8, RPS28, SLC29A2, PHF19, TAB2, VASH2, RCOR2, ACTC1, ZNF793, PHETA1, PLK4, SMG1, IGFBPL1, TNNI1, ARPC1B, TSPAN18, SNRPD2, ENDOG, MRPS12, ISG15, ATOX1, DDT, RFC5, CERKL, DPY19L1, EFNA1, NGF, AQP11, CDH13, DOCK4, ATXN7, PRR13, PCNT, TRPV1, DDX11, EML1, MDFIC, CDC45, PRKCA, RPS6KA2, EEF1A2, FANCC, ADCY2, KSR1, NFATC2IP, TTC39B, SELENOP, DENND4A, ZNF620, SKAP2, CELSR2, GSTM3, MAD2L1, RIF1, ZSCAN25, MT1X, TAF1, TAOK1, WEE1, CDH4, TCN2, SOX5, STX17, OTUD4, TICRR, GSTM4, FOXL2, TMEM53, FOXL2NB, CAPG, ANLN, RRAD, ZNF622, APAF1, CEP152, POGLUT3, UBR3, BMPER, BIRC7, KIF14, SPR, GLIPR1, POC1A, SOWAHD, SRRM2, PCDHB13, DCAF17, APLNR, PRKD3, TMED1, MMP7, LRRC8C, MGST3, TOMM7, NDUFA13, ATP5F1E, MELTF, TENT5B, CSE1L, AKAP5, MT1E, SLC61A1, TSHZ3, MT1F, FAS, FLYWCH2, SLC7A14, IL6ST, CSF1, MCRIP2, USP31, DAB2IP, NDUFS7, GPAA1, ELOB, NFIA, CXXC4, FAM20C, FGFR2, GPC3, ARHGAP29, TEK, FAM89A, CD82, GABRE, C12orf57, TMTC2, C11orf71, COL6A3, TMEM81, ZNF41, NUAK1, ASPN, PYCARD, CSAD, ZFR2, LRP1B, TMEM102, GALNT8, PAN3, INPP4A, BEGAIN, RARG, LHFPL2, PKN2, SMCO3, TUBA4A, ATOH8, ZIC2, EFEMP1, CRACD, BCL9, MT-ND3, CAV1, TFPI, FAP, PMEL, SHOC1, TMEM151A, JTB, IGSF1, HTRA1, SEMA3F, ZMYND11, CHRDL1, GAMT, ST8SIA1, KCNA5, LSAMP, STARD5, RIPOR2, TNS1, MIXL1, RNF113A, ZNRF3, DCHS1, ISL1, GDF3, ZNF44, ZC4H2, ZFHX4, SHROOM4, ZNF813, SLC67A1, MATN3, BRIP1, SCD5, LATS2, FOXM1, RPL13, GSS, ANXA9, PHC1, MLST8, TOX2, ZNF35, SYNGAP1, PLCB1, CCDC32, E2F1, IFIT3, SDC4, PYGO1, CTSD, PAK3, IFIH1, SNX12, OAS2, COL4A4, PCLAF, ALPK2, PRELP, SPC25, TEX264, DPCD, UBD, WRN, PPIG, TOM1, SGO1, GPRC5A, ZBED6, SULT1A3, ZNF428, TSPAN12, DHRS3, NKX3-2, VSIR, CRISPLD2, DISC1, CDC42SE2, DBF4, STAG2, KCNS1, RPL22L1, SYNPO, EXOSC4, SORL1, HJURP, CHAF1B, UTRN, SIPA1L2, UFC1, KIAA1671, SPAST, EOGT, NTN1, ICE1, AZU1, ST8SIA2, ZCCHC2, TJP2, ZNF724, CDCA7, SLC2A3, PFDN5, EML4, TENM2, HMMR, FAAH, ARID3B, RANBP17, NDUFB2, PTK7, STAR, TTK, ADCY3, NEMP1, MID2, ZNF853, STX4, NPPB, MFAP3L, KLHL35, SRCAP, MVD, ST6GAL2, CDC20, TRAF3, ANKRD44, SCARA3, ZFY, DRAM1, LRRN4, TOP2A, CLUL1, WDR25, ALG10, PLEKHG7, HK2, SAPCD2, CXCL1, DPM3, SNCA, DDX60, ZGLP1, APBA1, HEBP2, KCTD12, RHCG, TMTC4, MEF2C, DOCK2, SLC2A13, LEFTY2, COL9A2, SCAND1, CFI, CLCA2, ROS1, BDH2, RYR3, HOXB3, C1QTNF1, KIF20A, CA2, SYTL1, CDH8, TACC3, MEGF10, PALMD, ATP6V1F, KCNT2, TCF12, IGF2BP1, PPP1R12B, PEAR1, IL11, PSMB8, DPY19L2, ATP11B, CLEC7A, AMOT, RARRES1, SSR4, MYOZ2, ANKRD28, CXCL10, HS6ST2, RSPO3, EMILIN2, FBN2, KANSL1L, POLA1, ADCY8, CDKN3, NTNG2, WDR76, B3GNT7, SCG2, SEMA4D, HSD17B14, SAMD9, MYL4, TMEM147, ZNF525, RASSF1, KCNH1, ADA, FABP3, CHST3, NOTCH1, UCHL3, TNFSF4, QPCTL, SLC38A2, ATP10A, NPB, ESCO2, CLSPN, C1orf122, MT2A, GDF6, ETS2, CLEC1A, PCDH19, CUBN, TRRAP, ZNF676, TROAP, IER5L, SNX8, AFAP1L2, DUSP5, MDGA1, AHCTF1, COL15A1, HOMER1, NR4A3, FGFR3, SLC7A8, CHSY1, PRR5L, FLNA, GIPC1, FAM174C, GTSE1, POLR2L, INTS2, DEPDC1B, P3H2, NDUFAF8, FAM229B, MYBL1, ASPHD1, NPAS2, CBX2, GAGE12J, CHRD, LIMS1, MTHFD2, SLC7A4, HAUS8, DNA2, GCNT4, IGFBP5, AGTPBP1, GNAO1, DHCR7, ICAM1, GRHL3, ITPR2, BLM, UQCR10, EVC, VIPR2, IGF1R, PEG3, CIT, CD274, DRAXIN, FIGNL1, BST1, ATAD2B, BUB1, TRERF1, HROB, INSR, RNF152, NFKBIL1, BLVRA, DCLRE1A, PPDPF, NBEAL1, CNTNAP2, VIPR1, TMEM184A, PLEKHM3, CACHD1, FZD5, IFI27L2, BORCS6, ESPL1, MGAT3, SLC2A11, ZBTB10, ELK3, RNF182, ALDH1L2, L1TD1, KIF24, SGO2, GPR63, CDK14, FHL1, N4BP2, ZNF273, NSMCE4A, DSG2, MYO7B, ATAD5, DECR1, HBEGF, ZWINT, GPR176, DCLRE1B, SCML2, NMT2, TK1, ALCAM, JADE1, PGLS, BEND3, CHMP4A, SMCR8, NIN, KCNK3, SLC39A14, IL6R, TMEM91, EPHB3, PDE10A, TRIM59, SHC2, NCAPH, OCEL1, CYB561A3, CIB1, L1CAM, EGR1, CENPF, HMOX1, CTSB, C4orf36, PPARG, PSIP1, NEO1, LGR5, JOSD2, GBP2, CD320, RAB32, SLC25A20, CYYR1, MICAL2, SMDT1, SYS1, FAM184A, NLGN4Y, NEXMIF, CCNB1, HRNR, RPL28, URB2, LRATD1, ORC6, TNNT2, DTX3L, SRP14, CYP3A5, GDAP1L1, MGAT5B, ABCG1, H2AC25, COL4A6, TSHZ2, AMOTL1, FRYL, VPS13B, ERC1, PKMYT1, CD36, ATM, LDLRAD3, PTPRZ1, TTF2, HMCN1, DOCK10, TWIST1, CIRSR, N4BP3, DLGAP5, PTTG1, SYNM, RUMY4, NEBL, DMRTA1, F2R, CD109, HAAO, TGFB2, USP9Y, DDX60L, ARHGAP11A, PARP9, LIN7A, DBF4B, CTSV, NUPR1, ASPM, TMEM141, KIF9, UBE2QL1, EEIG2, ZNF81, CNKSR2, SLC28A3, MORN1, SULF1, FAR2, NEDD1, ADGRV1, DPYSL5, MCOLN1, LAMTOR4, WDR86, HSF4, MGAT4A, ELMO1, KIF5C, MICOS13, PLK1, TSPYL2, H2AJ, ARRDC2, USP1, ZNHIT1, ZNF578, IRS4, ATAD2, PIERCE1, DBP, LYSET, AMER1, CD38, MAMLD1, CAPN6, USP28, ZNF90, BBLN, STXBP5, COL7A1, SLC30A6, PSD, PBXIP1, NPPC, HBD, VPS13A, RRAS, CYP2S1, KIF21B, TBX1, OSBPL6, SYCE1L, CDK5, SAT2, CHCHD10, DNAJC4, VGLL3, NFE2L2, PCSK6, MAP1S, PRLR, HOXA5, EP300, DDX49, ATP5MJ, RALGAPA2, LIN28B, ABI3BP, AP2B1, UQCC5, FOXC2, LIN9, TENM3, SACK1D, TRIO, INPP4B, DDR2, SERPINE2, KSR2, PTP4A3, PGAP1, RAB15, MX1, ACADS, GPM6B, ZNF93, DPY19L3, PBK, ATP13A2, RNF208, XYLT1, KIAA0040, ECE2, INHBA, MAMDC2, CTXN1, LTBP3, GPNMB, PPP6R3, SLC8A1, TMEM229B, ERICH5, NUP155, TRIM36, TRADD, FANCM, AURKB, CDC25A, DIRAS3, LUM, FBXL15, CENPN, CDK1, NID1, SYT16, IP6K3, CLTCL1, CSMD3, PRSS8, ZNF227, NCAPD2, ANKRD11, DOCK9, GLA, RNASEK, HAND1, RBP1, LAT, EPHX2, PAQR8, MVP, F2RL1, CHMP1A, SWI5, RAB27B, PPP2R1A, CTSA, PLEKHA7, SERPINF1, NECTIN4, MATN2, CPS1, PRTG, MTCL2, IFI6, RRM2, SPAG5, PODXL, BRI3, IL2RB, SEMA6A, CACNB3, HABP4, SLITRK5, NMB, JAM2, SYDE2, ARHGAP35, PKN3, CHCHD1, BCL3, TMEM138, IL18R1, MRPL41, ORC1, NEGR1, VPS13C, ZNF217, CYP26B1, ARHGAP31, FANCD2, IFI44, POU6F2, EN1, LEFTY1, CRIM1, MRPL54, CRIPTO, CHSY3, GNAL, PKN1, SYT17, GINS3, PLCH1, RALGAPA1, TIPARP, AGRN, NCR3LG1, ZNF208, NDUFA1, SERINC5, EPM2A, FBXO5, GJC2, RARB, LTBP2, GAREM2, POU5F1, RFC3, EMP2, TMEM41B, MMRN2, MRPL34, NPC2, IGSF3, APOL2, ANKRD50, ZNF697, TNFSF15, CENPH, GLT8D2, BGN, PLEKHG6, TNFRSF21, NEMP2, SSH1, LPAR3, STARD8, COL9A3, IFI27, CDCA8, EMB, FILIP1, TSPAN2, QPRT, RBM12B, RASL11B, F3, CIP2A, ZC3H10, CYP24A1, GABARAPL1, CHDH, KIF15, TRAPPC2L, CENPE, FAM76B, HSBP1L1, AMZ1, NDUFB11, RSAD2, CDK2, NANS, SMC5, FLVCR2, ACOT8, MCM2, ABHD11, LMAN2L, TYMS, TAOK3, TMEM130, VAMP5, ENPP5, RAB5IF, DEPP1, RND1, AP2S1, ZNF543, IFT43, DBI, EBF1, PZP, RNF213, CBFB, FUBP1, COL24A1, CENPU, LMBR1, OTX2, IRX6, ASF1B, MSI2, TPRG1L, BUB1B, SLC7A3, LEPR, CCDC85B, PCLO, UPF3B, FBN3, VCAN, GNE, LMCD1, MGP, FRAS1, KIF11, HIP1, JCAD, ADGRL1, SCMH1, NEFH, DENND4C, ZIC3, BHLHE41, SAMHD1, TRIM14, DUSP23, RIMKLB, LPAR5, PLCXD2, FRS2, CA14, TMOD1, NLN, COPZ2, EBF2, TUBB3, FERMT1, STX6, UQCRQ, COL12A1, MDN1, EPHX1, SERPINB9, S1PR3, LBR, KRT8, FAM111A, TMEM160, PRPS2, KCNK6, DEUP1, NDUFB1, CD163L1, SEMA6B, PTGFR, NTF3, DTL, KCNJ12, DPP7, RPRM, FAM241B, PSRC1, PDE1C, SLC35F2, CD63, FAT1, IQGAP3, SHCBP1, ATG101, MCM5, MPHOSPH8, HOXB2, CCDC88B, CBX7, TOMM5, ZNF18, COBLL1, PRRX1, MPP4, CACNA1B, ZNF566, RACGAP1, ZYG11A, KIAA1614, SVEP1, IL17RD, PNPLA3, PRKDC, ACSM3, PCSK1N, INAVA, MASTL, NANOS1, MFSD1, BRCA1, TMSB15A, MARCHF4, COL1A2, TIAM2, NOTCH3, TENT5C, RAVER1, TAP2, ETFRF1, DNER, DST, BLVRB, RBL1, UBE3B, PDZD2, PPIP5K2, ZNHIT2, FOSL2, ASPHD2, RIGI, SDSL, ZC3HAV1L, CHRNA1, GINS2, PIK3AP1, NFIX, DOCK7, MRPL36, SNX32, UBXN10, ABCB4, LHX4, MPZL1, HAS2, CUX2, UBE2Z, FOXN2, ZNF711, SYNE2, SLC16A9, HAUS6, SULT1A1, TGM2, RPLP2, SAT1, NR2F1, PNMA6A, PTGES, ANKRD36C, ANK1, CENPK, POLD3, ARMC7, MLPH, CFAP58, SLC48A1, VEGFB, SPDL1, PPP1R18, AFF3, TSHZ1, UBE2C, CNTRL, LRRC4C, IFITM10, MAMDC4, NDRG4, DUOX1, MELK, HELLS, LPIN3, XRCC2, AKR1A1, VMA22, GPRIN3, MACF1, PTGDS, XAF1, NUP153, CFH, COX4I1, GALNT12, C1orf216, LAMA4, ERMP1, KCNH2, RENBP, PIWIL2, NFASC, ARSI, TRIM17, SASS6, FIRRM, PCDHGB7, KLHDC8B, TST, CDC7, DRP2, FNDC4, TCP11L1, MED13, BRWD3, ZFP69B, CYP7B1, MVB12B, PNMA3, EZH2, ACSS2, COL13A1, SLC24A1, GCAT, SFRP4, COX14, SMARCD1, HOXB4, KLF2, CKAP2L, ZSCAN12, GLT1D1, ATP13A3, IGFN1, DISP1, MT-CO3, RUMY1, SMKR1, CDC6, NELL2, ADAMTS6, ATF7IP2, GLI3, IGDCC4, TLCD2, CCNF, FTH1, PGPEP1, HECW1, KIT, PLCL2, OLFML2A, SMPDL3B, LRRC8B, A2M, KCTD3, FDX2, PDGFB, MT-CO2, MDK, ANXA11, CENPI, TMPPE, LDAF1, MCM6, GREM1, APRT, CLTB, ABCA12, MMP9, C1QTNF6, ISG20, AAMDC, ECHS1, SOX2, PDE4B, COPRS, GAPVD1, SHC3, EFHD1, FKBP2, RAB6B, ERBIN, KLHL23, ZNF254, CXCL12, TMED3, TMEM88, NAXE, DEK, TPD52L1, OAS3, BRMS1L, SYNPO2L, LRIG1, ZNF804A, PDPR, ESRP2, ZNF423, IRF7, LIG3, ITGA4, AP1S1, SEZ6L2, RAD51AP1, NANOG, MAP2, SH3GL2, MYL5, BARD1, SHISA9, FGF2, C1orf53, SLC7A11, COPS9, MYBL2, GRB2, TRIP13, GPR87, TRAF1, PREX1, ARHGAP45, OAS1, HES4, KIFC1, FANK1, ZNF33A, FGF1, PANK1, CCDC88C, PRR7, SLC9A1, MCM10, WDHD1, VEPH1, MCM4, NTS, FST, SH2D3C, ZNF141, TLR7, SEMA7A, IFIT1, PGR, PHF11, KIF20B, MAN1C1, BIRC6, ZNF714, CEP170, EIF5B, TUT4, PFAS, USP34, SLC6A15, NENF, ZFAND2B, FUCA1, GUK1, COX6B1, USP32, PPP2R3A, GPSM2, TRIM71, CST1, ENPP1, CYS1, DOK5, NTM, CXCL5, HMGB2, RAD54L, ADAMTSL3, DENND11, STBD1, SCNN1D, PLIN3, TRAPPC5, TIE1, LDLRAD4, EPCAM, SH3BP1, RNF144A, SERINC2, ALMS1, MINDY1, SSC5D, GLDC, IFIT5, ZWILCH, ID4, TMEM59L, HIC1, PRC1, SLC29A3, HOXA3, PTPRS, ATP11C, XPO4, POLN, HOXA2, CAVIN2, CHPF, FBN1, MMP24, ZFP90, COL2A1, BRCA2, FMNL3, AP1M2, ZNF703, PRIM1, MYH6, CIROZ, TGFBR3L, TMSB4X, TLL1, DARS2, TMEM37, CCNA2, CBS, SDK1, DEPDC1, APOE, DIPK2A, SERPINB6, HCN4, RBPMS2, PCGF5, KIAA1549L, ATP7B, ZNF536, PTH1R, RTTN, SCN2B, TTN, COMMD6, TCF19, NCAPD3, TRAF3IP2, SORBS2, MDC1, ZNF107, LMNB1, ERCC6L2, ZNF681, NOLC1, FAM217B, PAPPA2, ARHGEF5, PSAT1, CCS, FAM89B, ASAH1, C1QTNF2, SOCS2, MYL7, NMNAT2, UQCR11, SERPING1, TNC, PSME4, HEY1, SLC6A6, PHLDA2, SCN1B, FRMD6, WDR36, MED13L, ADAMTSL2, DCBLD1, TSTD2, UPP1, FNDC10, ANO4, TET1, TRIM55, SLX4IP, SULT1C2, NAV3, SP4, PADI2, NME3, BORA, NKD1, HMGA2, CNTNAP1, PAMR1, ZBTB20, ACVR2B, PDE3B, FBLN5, NCAPG2, SERF2, FXYD6, HAPLN1, SPON2, ATP5ME, GRIK4, ELF3, AKAP12, ITGA9, UPB1, NDUFB10, PGBD5, EPHA1, PLIN2, ZNF776, RNF25, CRYBG3, GINS1, ATF5, KREMEN1, MGST2, PDE5A, COL4A1, WNT9A, KIF2C, AURKA, ZMYM1, KIF18A, GNB4, ACKR1, MCM3, SLC7A1, ALG11, LRBA, SERPINB7, CXCL6, PLA2G15, COL8A1, KIF26A, TENT5A, TNNC1, IFIT2, FBLN2, TNFAIP8, SAMD9L, ANGPTL4, KCNQ3, WWC2, SNCG, GULP1, MZT2B, STAC, RPS19BP1, WDFY3, COL1A1, ZNF100, ME2, ACE2, NDC1, GEN1, BLTP3A, ESF1, NSD2, ZNF593, SH3RF3, ZDBF2, ERCC6L, ARHGAP11B, FLG, PRDM5, TMEM255B, TRANK1, CLEC2B, ANGPTL7, WDR62, SPRY2, DGCR6L, SYT13, RREB1, LAMA5, SAMD5, WNT5B, LGI3, COL4A5, ITGA11, PTBP2, IFI35, C19orf53, PRDX5, METRN, BICDL1, CAMK2A, MMP2, RRAGD, CYBA, CHLSN, SLC4A7, GREB1L, RABAC1, WNT2B, NKX1-2, PLPP2, VRTN, RET, SEMA3A, PSENEN, STC1, PTK2B, SCARB1, PTPRK, RGMA, FAM131B, SIGIRR, SURF2, TENT4B, THBS1, LRP4, POU2F1, TMC7, MYO1B, MGAT4B, HOXB8, CYSTM1, ARHGEF3, KNL1, ITIH5, TET3, SELENOW, DGCR6, SEC14L2, ARHGAP19, NUP160, EFR3B, NEURL1B, ABCA7, CPZ, MAP2K2, HOXD13, NUSAP1, TNIP3, PMVK, MAP3K1, SMC4, SLC16A14, NUP205, NYAP2, HSPG2, OTULINL, PSAP, ADAMTS1, MINAR1, FLT1, ZNF486, NBL1, ETFB, MKI67, RNF128, TPM3, CLDN11, DSCC1, LAMA1, ATP2B4, LRIG3, CASP4, SP3, KNTC1, OGFRL1, FZD8, BORCS7, FBLL1, IL20RB, KIF4A, CHAF1A, RILPL2, ATP6V0E1, SUSD5, SMC1A, ECSCR, ECT2, LIMD1, ZNF383, GAS2L3, ZACN, ADD2, IFI44L, TMEFF1, PRDM1, SLCO2A1, NUP210, CACNA2D1, ROMO1, ARHGAP42, ETV4, HOXB6, KDM7A, KIF23, SDC3, NAF1, SLC25A15, PIF1, LRRC15, CXCL14, SPC24, OLR1, RAB3B, CSPG4, C18orf54, ADGRL4, MGA, INCENP, FNDC1, SKA3, PLXNC1, SLC38A5, PAX6, ADCY4

Column: mmc2.xlsx-NTERA_RNA-seq_DNLC_vs_ESCC-Unnamed_2
Genes (1877): VPS13B, SERPING1, PM20D2, LEFTY2, RND1, CIP2A, SPR, CXCL6, KCNH1, ATP5F1E, MATN2, ETFB, PZP, LAMP3, NR6A1, MPZL1, SAT2, KIF9, RBPMS2, NUF2, ETS2, USP1, ZNF43, NR4A3, GLI3, KIF15, HCN4, TENT5C, PCSK6, DHCR24, FAR2, EPB41L3, TNFSF4, NIN, SERF2, SNCA, COL24A1, ZFP30, AGTPBP1, ADD2, KRT18, RGMA, UQCC5, CHRDL1, TCF12, SLC45A2, MACF1, BCAT2, RNF25, MMP24, CNN1, ZNF681, RFC5, ERBIN, HOXA2, SMIM29, DLGAP5, LIN7A, SCN2B, SLC67A1, SPSB4, MT1X, ARHGEF3, SOX5, IFITM1, SULT1A1, PTPRK, MOB3B, MED13L, EPHX1, PDZD2, CLEC2B, AP2S1, SLAMF8, PTK7, UQCR10, SURF2, GALM, PCMTD2, WDR62, PHLDA2, SAPCD2, ARHGAP9, MLST8, TMEM141, NDRG4, IGFBP6, SOX2, ZFP69B, PEBP1, TST, POLN, CDCA2, MCM10, SEMA3A, GJC1, LTB4R2, HAVCR2, TSHZ1, CA11, PREX1, GRHL3, TGFB2, SMC5, SPAST, SH3RF3, DCBLD1, SLCO2A1, JADE1, TSPYL2, MARCHF4, OGFRL1, NDUFB10, TGFBR3L, RMI2, BIRC7, NID1, HERC6, CTXN1, COL13A1, ADAMTSL2, FDX2, FGF1, N4BP3, SLC16A9, RRAD, DDX11, CHEK1, NFKBIL1, GREB1L, MRPL36, ROS1, ITGA4, ESCO2, SCML2, CPS1, CDYL2, FAM50A, ELMO1, DTX3L, ARHGAP45, CA14, UPP1, ALPK2, RCOR2, SOWAHD, SAMD8, CYP7B1, ACTC1, GUK1, EN1, KCNK3, HSF4, EBF1, CAPG, INPP4B, ZWILCH, NEURL1B, RPS19BP1, ZWINT, FBN3, F2RL1, DGCR6L, KRT8, TET1, SSR4, MYOZ2, CIT, BEGAIN, SEMA3F, AQP1, AAMDC, NICOL1, COL6A3, BDH2, IQGAP3, LRP4, COL12A1, KIAA1671, IL11, RASL11B, PFAS, DSG2, USE1, EPHA1, GPM6B, ASPN, GAGE12J, ZNF44, ALG10, SERPINF1, CDH8, ATP6V0E1, RABAC1, KLHDC8B, PRELP, CCDC80, RENBP, FERMT1, EMILIN2, GLDC, RIPOR3, MVD, ARHGAP42, MGAT5B, PANK1, TSPAN2, CERKL, PRTG, COL1A1, ELOVL2, ATP13A3, SYNE2, C18orf54, KCTD3, PLEKHA7, ACSS2, DHCR7, FRYL, COPZ2, MDFIC, OLR1, SLFN13, NTS, TNFAIP8, AP2B1, DARS2, BUB1B, ARID3B, DIRAS2, ME2, PRIM1, POU6F2, MT1E, MGST3, SPC24, AGO2, CGN, ZNF217, ABHD11, IFI44L, SLC24A1, ZNF593, CD320, PNPT1, ADCY2, HOXB4, RARG, ALDH1L2, NFIB, CHLSN, PRDX5, TMEM160, LGR5, NAXE, PPIP5K2, LIG3, BGN, CYP26B1, CDK2, CDCA8, HAND1, GAMT, CD274, CHDH, SGCA, MAFB, ADGRV1, FOXL2, PALMD, IFI35, COMMD6, TOP2A, KIF7, GCAT, CDC25A, ZBTB20, HSD17B14, CUBN, CCS, COMMD3, COPRS, KIF5C, TCN2, SNRPD2, NOTCH1, GPRIN3, LHFPL2, KCNT2, STX4, ELK3, ST8SIA2, SLC30A6, CBFB, RAB5IF, RACGAP1, DOCK2, COL2A1, KIFC1, CTSB, HMOX1, JAM2, SMPDL3B, ATXN7, RAB27B, WDR76, NCAPD3, ETV4, CENPK, MCM7, MYBL1, NOLC1, KSR2, CYP2S1, ISG15, PLPPR3, DBP, JTB, PRR7, PCYT2, GRK5, ASPHD2, KSR1, PNMA6A, ATAD2B, EPSTI1, KIF18A, NPB, SYNPO2L, SMDT1, PGAP1, TPX2, FABP3, NDUFAF8, COL4A1, FANK1, NAF1, TYMS, SV2B, CDT1, SMG1, DENND4A, FGF2, SLC25A15, MCM3, GABRA2, PRC1, USP28, IRS4, KIF20A, CA8, HECTD2, ICE1, PKN2, ATP10A, SCN1B, PRUNE2, EIF2AK2, DCAF17, SERPINB9, UST, HBD, MINDY2, TAB2, FANCA, SERINC5, TUBA4A, RPP25, NAV3, LPAR5, PTPRS, NLN, HSBP1L1, FHOD3, ZNF566, TMPPE, RNF208, RBM12B, RASSF1, GNE, ZNHIT1, SAMD9L, TNS1, ZFAND2B, NMB, ANKRD36, TGM2, RIF1, PPARG, CHAF1B, SIGIRR, CENPH, APRT, HIC1, MINAR1, RRM2, ARPC1B, NUAK1, SERPINE2, DRAM1, C1QTNF6, STAT1, CSNK1G3, PAPPA2, ERMP1, ST6GAL2, GLT8D2, ZNF724, HAUS8, ECT2, GPRC5A, VPS13A, FANCD2, TOPBP1, ADCY8, COTL1, ZNF81, PMEL, MYL7, TRRAP, STARD5, ITIH5, FAP, ZNF107, ADAMTS6, CAMK1G, TBX1, GPX4, FUCA1, TUT4, AMIGO2, MEGF10, AKAP6, MGP, PDE10A, ANGPTL7, SLC29A2, CEP170, SLC9A1, SHOC1, SPON2, MELTF, SELENOW, JOSD2, LIPH, GNAL, ANXA9, FGFR3, PARP9, FIGNL1, DEPDC1, MYL5, MT1F, CXCL1, RFC3, CLUL1, NKX3-2, COLGALT2, TMEM59L, OTULINL, NEDD1, RAB32, ATM, CLEC7A, CUX2, IGFBPL1, LMO7, PCDHGB7, SLC7A8, VTN, WDFY2, HUNK, CNTRL, LIN28B, MELK, ZYG11A, ZBTB39, LRRC15, CHPF, SRRM2, ZBED6, ZNF141, FLVCR2, LUM, LTBP2, HIP1, CCDC88B, MCM5, TAP2, ATP5ME, COL7A1, SLC7A11, TENM3, XYLT1, BMPER, DCLRE1B, H4C8, CKS1B, HOXA11, MGA, ATP11C, BRCA2, RBL1, ATAD2, NUP155, IGSF9, LEFTY1, CYS1, TK1, EVC, PSAT1, LMCD1, ZNF208, LDLRAD4, CNTN6, ENPP1, FTH1, PDPR, DEUP1, MCM6, HMCN1, ATP11B, COL1A2, CST1, RTTN, L1CAM, IP6K3, BORCS6, RANBP17, LGI3, CD248, SLC29A3, LAMA5, FLRT2, USP34, MMRN2, TLR7, INHBA, MAP1S, GLA, L1TD1, MYOCD, ABI3BP, NELL2, SDSL, CLTCL1, MED13, DCHS1, POLA1, PLEKHG7, HAUS6, MMP9, GSE1, UBD, PPDPF, DDT, PCSK1N, NCAPH, LMBR1, PAN3, BCL3, ATP13A2, MYO1D, MYBL2, ERC1, KIF20B, ACE2, SGO1, DPY19L3, INCENP, GSTM4, ZNF35, NFATC2IP, PRLR, ZNF383, GALNT8, COCH, HAS2, MRPL41, LIMCH1, EEF1A2, WDFY3, CRYBG3, IGSF1, ZNF703, ZMYM1, STXBP6, NEGR1, RREB1, PLAAT4, GINS3, HABP4, PKN1, ZNF776, CMPK2, IL17RD, SERPINB7, ZNF676, CKAP2, HES4, SERTAD3, SULT1C2, PKN3, TMC7, EGFR, POU2F1, EBF2, PCGF5, TIE1, TRAF3IP2, EFR3B, DMRTA1, PLCB1, ZNF543, PGBD5, RAB15, TFDP1, TNC, HOXA5, SPDL1, CPAP, RYR3, TRERF1, FNDC1, TTK, FBXL15, SLC35F2, CDC45, EPDR1, KIF18B, DOCK10, ACADS, AGRN, OTUD4, PTP4A3, DTL, PRKCA, ZDBF2, AKAP12, OLFML2A, H2AC25, RSAD2, CYBA, ENDOG, MMS22L, DNAJC4, MAN1C1, NEMP2, HEATR1, TMSB15A, BCL2L11, VIPR2, URB2, GSS, ADGRG6, SGO2, GAREM2, NFIX, FAM174C, DEPDC1B, DCLK1, FAAH, PBK, FBN2, NDC80, ZNF714, GPR176, HOXB8, EMB, ZNF18, MSRB3, FOXL2NB, TINAGL1, TMEM184A, MT2A, RRAS, RTKN2, ANK1, ATP6V0D1, MORN1, GTSE1, SAT1, SLX4IP, SPIN4, PAQR8, FNDC4, TSHZ3, SEMA7A, DBI, ZFP90, RGS9, NSMCE4A, AFF3, MMP7, PIF1, TSHZ2, HJURP, INPP4A, ARHGAP31, SLC16A14, UBASH3B, SMARCD1, CHRNA1, PAX6, SLC6A9, A2M, BST1, MRPL54, ISL1, LPIN3, NANOG, C11orf71, KIF24, ATAD5, C1orf122, DOCK7, TPRG1L, APOL2, LRBA, SCG2, NECTIN4, CCNA2, CD38, PTGDS, MAP2, COL9A3, FLT1, MSI2, SVEP1, ICE2, GNB4, FIRRM, ZACN, WEE1, CHSY3, CRACD, RSPO3, S1PR3, CA2, FAM76B, SLC6A6, CENPI, SFMBT2, FNDC10, CKAP2L, KCTD12, HK2, ADGRB1, MASTL, KLF8, EME2, PLK4, KLF2, TRAPPC2L, KIAA1549L, XAF1, TROAP, AMZ1, LSAMP, UBR3, BLTP3A, DNER, EGR1, CHCHD10, GAS2L3, SERINC2, KIF23, TRIP13, GSTM3, NEO1, METRN, ANKRD44, PDGFB, ZMYND11, RAD54L, XRCC2, ZNF711, STBD1, PIERCE1, NMT2, IVL, DAB2IP, KIAA2012, IGFBP5, BRIP1, LYRM9, DISC1, CHAF1A, ATP5MJ, IGSF3, RAP1GAP2, NSD2, ZNF273, ELF3, POC1A, SPRY2, RNF207, UPF3B, CENPE, ZBTB10, RARRES1, NCAPG, FAM131B, MCM8, STX17, E2F7, ZSCAN12, TALDO1, AP1M2, ABCB5, DPP7, SYNGAP1, FAM89B, TEX264, ZIC3, MGAT4B, IFT43, HROB, TRIM71, TOMM7, DPY19L1, PRKDC, ZNF620, BRWD3, FBLN5, PEAR1, RBP1, GMPPA, SPAG5, ZSCAN25, PODXL, FBLN2, CXCL12, TNFRSF19, BBLN, PHETA1, MYCN, SMCO3, KREMEN1, TNNI1, GINS1, NAV2, LRRC8C, WRN, SKAP2, ADAMTSL3, PSIP1, GPRC5B, SLC6A15, TMEM138, NHS, PTGFR, PHF19, HOMER1, TICRR, EPM2A, DNMT3B, RPL13, SERPINB2, WDR86, STARD8, KCNMA1, WDHD1, PPP1R18, PDE4B, ANXA11, TMEM41B, EIF5B, SNCG, SACK1D, GRK3, RASA1, PSME4, FBXO5, PPP1R7, F3, FAM89A, PLIN3, SLC2A11, NENF, ABCA7, CD163L1, TENM2, TMED1, PTK2B, ALG11, E2F1, FANCI, IFIT5, DNA2, ITPR2, PEG10, LBR, HAPLN1, NFE2L2, SYCE1L, TJP2, ADAM33, HOXB5, OSGIN1, MTBP, PCDH19, GPR63, PSMB8, TAOK1, THBS1, VASH2, KCNK6, EML4, CAV1, SLC25A20, PRR5, ZNF578, FRMPD4, IFI6, LMAN2L, ZNF608, MGST2, IL1B, KCNQ3, INSR, DEPP1, RHOBTB1, INTS2, SDC4, UBE3B, ERCC6L2, SLC38A2, DRP2, NDUFB2, SHC2, PRSS8, CRISPLD2, SH2D3C, PPIG, GABARAPL1, EPCAM, GATB, CXCL10, ZFY, CACNA1B, NUPR1, ACP5, RHCG, UCHL3, ALCAM, RALGAPA2, STYK1, ANO4, ASPHD1, MYL4, PCNT, HELZ2, FAM20C, CCNB2, VIPR1, ATP2B4, PFDN5, SFRP2, LHX4, CYSTM1, TMEM91, AKR1A1, GULP1, PLCXD2, CCDC32, SHCBP1, KHDRBS3, KCNA5, POU5F1, MICOS13, PGLS, NUP153, WWC2, PTPN13, RPLP2, LEPR, AMER1, PDE3B, RAB6B, DOCK9, NDUFA1, PBXIP1, TOMM5, CYP24A1, PSMB10, PLIN2, MDK, STAG2, B3GNT7, CDK5, UBL5, APOLD1, ZNF90, ZGRF1, TTF2, FRMD6, CYB561A3, PADI2, DIRAS3, HOXA4, NPC2, TOM1, IL6R, NUSAP1, BRI3, HMGB2, RIC1, ZNHIT2, CFH, CHMP4A, CAVIN2, BLM, FZD5, IL7R, EMP2, ORC6, SF3B5, DOK5, KLRD1, HS6ST2, FXYD6, COX4I1, PLK1, CX3CL1, CST5, AZU1, FLYWCH2, ADA, ABCG1, AURKA, MMP2, SHROOM4, FBLL1, TMEM229B, ATG101, BLVRA, AASS, PPP2R3A, GALNT12, UBA52, PSENEN, DBF4, PLEKHM3, PAMR1, MVB12B, TAF1, IFIT3, DST, TMEM106C, RAD51AP1, SELENOP, TRIM36, HBEGF, KCNS1, SNX8, MVP, CDH13, IGDCC4, ZNRF3, CDC7, DPYSL5, STON1, SORL1, RRAGD, NGF, TPD52L1, RARB, ANKRD50, SCD5, ANPEP, SLC25A18, ZNF525, S100A13, WDR25, NTM, CNTNAP2, SRCAP, CLTB, TENT5A, GJC2, IFIT1, RPL22L1, CADPS, C1QTNF1, ESRP2, COX14, SYT13, CCDC154, CAPN6, SPX, TRADD, ACACB, TNNC1, UNC5C, UTRN, LAMTOR4, SYNPO, ZNF486, PMVK, C1orf216, PRADC1, KANSL1L, ZNF622, VCAN, ACVR2B, ANLN, TMEM255B, PEG3, TMEM200C, TASOR2, CHMP1A, FST, MGAT4A, TFPI, AMOT, SPC25, HTRA1, KIAA1958, MLPH, RAD51, CRIM1, FOXC2, SLC4A7, C1orf53, KCNH2, F2R, TUBB3, SKA3, POLQ, DEK, LTBP3, C4orf36, DDX60, LRRC8B, OAS3, MYO7B, NFKBIZ, ZC3H10, C19orf53, NEFM, TSPAN12, COL4A6, GPSM2, KIF2C, GINS2, SNX32, GAPVD1, HECW1, GIPC1, COL4A5, NDUFA13, MICAL2, NCAPG2, SLC7A1, TNFSF15, NEXMIF, SEMA4D, SH3GL2, UPB1, ARHGAP19, ACKR1, GAL, USP32, CIB1, BIRC5, DPM3, TCP11L1, SEMA6B, APBA1, ASAP2, TBC1D5, NDUFAF2, CBS, EFNA1, PYGO1, APOE, LRIG1, AMOTL1, OCEL1, ISG20, TNFRSF21, CSF1, FOSL2, ORC1, DCLRE1A, PRR13, KNTC1, ADCY3, ABCA12, TRAPPC5, GLIPR1, CSPG4, SAMD11, NT5E, ANGPTL4, ETFRF1, VSIR, TENT5B, TRIM55, GPX8, BLOC1S1, ANKRD24, TMEM102, PCLAF, VEGFB, PRR12, MDGA1, IRX6, PRR5L, PGR, IRF7, ARHGAP35, EXOSC4, USP31, ITGA9, H2AJ, CSMD3, NDUFB11, CDC20, RPS28, MFAP3L, CDC42SE2, STK38L, NFASC, SALL3, TMTC4, LRATD1, TMEM40, C1QTNF2, BICDL1, KLHL13, CACNA2D1, COX6B1, CENPF, MME, AKAP5, PAK3, SLC7A3, IL6ST, KIT, ZFHX4, PCDHB13, PTH1R, CELSR2, NEMP1, ROGDI, RAP1GAP, DPY19L2, GRB2, FAM91A1, SYS1, MCRIP2, QSER1, SYDE2, EML1, ATP5F1D, CD82, ATOH8, CYYR1, TENT4B, GREM1, EFHD1, MRPS12, NTRK3, MCM4, NCR3LG1, POLD3, SNX3, NDUFS7, FUBP1, NTN1, PTPRZ1, ARHGAP11A, COL5A1, SAMHD1, ADGRL4, L3MBTL4, DRAXIN, ST3GAL5, IFI27L2, RILPL2, PDE1C, AP1S1, SASS6, MCOLN1, PCOLCE, QPRT, CTSV, GDF3, BRCA1, SYT16, TRAF1, LOX, NME3, EXO1, ATOX1, ENPP5, GBP2, SYTL1, CACNB3, TRIM59, ZIC2, IFIT2, ZC3HAV1L, ANKRD11, HDHD3, CD36, OTX2, ZNF813, KIF14, DGCR6, CRABP1, ARRDC2, ZCCHC2, IFITM10, AHCTF1, SFRP4, PHC1, IGFN1, SLC16A2, MFSD1, FAS, DPCD, RAPH1, NEBL, PRKD3, MINDY1, CHST3, BORCS7, PLCL2, STX6, PTX3, PYHIN1, CEP152, SMKR1, BIRC6, TAOK3, DDR2, ALMS1, PIWIL2, MPPED2, TCIM, TRPV1, DCX, FRAS1, LAT, KDM7A, MTCL2, SCMH1, RIMKLB, TMEM151A, MAMLD1, KIF22, HMGA2, IER5L, GNAO1, TPM3, ESF1, GPNMB, PRDM1, PLEKHG6, HEY1, LIMS1, SPATA17, DDX49, PTCH1, BLVRB, ARSI, BORA, NRN1, HOXB3, SLC1A1, KLHL4, ITGA11, SERPINB6, GEN1, CIRSR, HRNR, LRP12, CST2, STRA6, RGPD8, EZH2, PGPEP1, S1PR1, WNT2B, NHSL2, TSTD2, PTGR3, ARHGAP29, ADAMTS1, SP4, TXNL4A, H1-2, ATF5, TIAM2, RHOC, BARD1, PLPP2, METTL26, KIF4A, SGIP1, C12orf57, COL4A4, MOB2, CDKN3, NUP210, SSH1, SYT17, ZNF536, CTSD, SLC6A17, HOXD13, RNF152, LIN9, PDE5A, CBX7, RET, ADAMTS9, FOXF1, SIPA1L2, TRIM17, CHCHD1, FRS2, GPR87, SRP14, CDC6, SMOC2, TMEM53, SLC2A13, MKI67, RAVER1, KNL1, GPAA1, DDX60L, COBLL1, ZNF793, ADGRL1, LAMA4, ERCC6L, PTAR1, STXBP5, MZT2B, PPP1R12B, WFDC1, PYCARD, SOCS2, EP300, CD63, FAM169A, SPEN, CRIPTO, TLL1, DHRS3, CCNF, CDK1, FOXN2, LRP1B, MAMDC2, BRMS1L, FRY, NYAP2, RPRM, SMC4, GLT1D1, SAMD5, PRRT2, NFIA, CCNB1, NANOS1, TMEM130, SULF1, TTN, MIXL1, COL15A1, SLC48A1, FANCC, BEND3, TCF19, EPHX2, TACC3, ESPL1, TEK, YEATS2, CHRD, SCAND1, FHL1, CEP55, PLXNC1, ZKSCAN8, LYSET, PHF11, KIF11, OAS2, NCAPD2, RNF213, ACSM3, LAMTOR2, RUMY1, CPZ, MAPK8IP2, TRDMT1, LFNG, PSD, DOCK4, PRR11, SMCR8, INAVA, TMEM88, MDC1, FAM241B, CER1, NUDT14, FAT3, MRPL55, ASPM, ARHGEF5, ZNF804A, CDH4, ZNF697, FLG, RAB3B, COPS9, MATN3, LAMA1, CSE1L, LIMS4, RDH10, NDUFB1, RNF182, MDN1, ERICH5, BHLHE41, KIF21B, FAM111A, VMA22, STAR, LXN, PLCH1, EOGT, MGAT3, TMEM37, PRDM5, HOXB2, VPS13C, TRANK1, RELL2, RNF128, SLITRK5, TRIO, CYP3A5, AFAP1L2, CXCL14, NAA38, NOX4, EPHB3, TRAM2, ST8SIA1, PPP1R16B, TSPAN18, FLT4, EHD2, IL20RB, PPP6R3, FOXM1, DECR1, CLDN11, CPNE7, ELOB, COL25A1, PRRX1, SORBS2, ARMC7, NIPAL1, SENP7, COL9A2, CDON, LATS2, DIPK2A, IER2, NR2F1, ICAM1, AQP11, RIGI, SCARA3, WNT9A, DSCC1, DENND11, PTBP2, PIK3AP1, STAC, ZNF100, RUMY4, ASAH1, PSRC1, RNF144A, NEK2, PLA2G4A, LIN28A, HMGN5, NTNG2, OSBPL10, IFI44, VRTN, SLC8A1, WNT5B, RPL28, CXXC4, HAAO, APOOL, BUB1, DUSP5, JCAD, FILIP1, TWIST1, GRIK4, FKBP2, USP18, MX1, ZC4H2, HMMR, CNKSR2, IL18R1, TMSB4X, ADAMTS3, USP13, LIMD1, ANKRD28, GDAP1L1, SULT1A3, TOX2, RNASEK, RIPOR2, UQCR11, XPO4, ECE2, CTSA, ZNF428, LDLRAD3, GRIA1, EPB41L2, KLHL35, CACHD1, RNF113A, TMOD1, OPCML, PCLO, RPS6KA2, ATP7B, NPAS2, USP9Y, ADCY4, GDF6, TRAF3, LRRN4, DISP1, GPR19, NKX1-2, DBF4B, TMEFF1, CHI3L1, ADCY7, UBXN10, DMAC1, TMTC2, GCNT4, KIAA0040, FAM3A, GCH1, STC1, GABRE, TIPARP, PARP14, TPGS1, CLSPN, TNNT2, NTF3, CNTNAP1, LIN37, MFAP5, NEDD4, MAD2L1, PSAP, ZFR2, IFIH1, CAMK2A, ZNF853, PTTG1, CXCL5, FAM229B, PKMYT1, CHSY1, SWI5, TLCD2, MSI1, UFC1, TMEM81, CACNG4, NEFH, ADCK5, LRRC4C, NDC1, NPPB, WNT3, MAP3K21, CDCA5, CENPU, PTGES, STIL, ZGLP1, SEC14L2, NDUFS5, PVALB, C3AR1, SLC28A3, N4BP2, HOXB7, GPC3, MCM2, HEBP2, LDAF1, OAS1, KIF26A, BCL9, SP3, SLC39A14, CCDC88C, ABCB4, SLC61A1, ASF1B, DAAM2, SUCO, ZNF423, VGLL3, ETS1, ZNF805, CLEC1A, FANCM, KCNJ12, EEIG2, EFEMP1, SDK1, API5, APAF1, SNX12, SDC3, ZNF227, NANS, POLR2L, QPCTL, TRIM14, SCARB1, MID2, ATP6V1F, ROMO1, MAMDC4, NPPC, P3H2, MPHOSPH8, NUP160, PNPLA3, CD109, CDCA7, VAMP5, FZD8, CFAP58, CENPN, APLNR, TET3, DENND4C, ECHS1, KMT2D, OSBPL6, SEZ6L2, MPP4, TMEM38A, FAT4, POGLUT3, FGFR2, SAMD9, TTC39B, SSC5D, ZNF93, MOXD1, SLC25A1, PPP2R1A, NBEAL1, KIAA1614, AGT, DUSP23, COL8A1, IL2RB, ZNF41, LMNB1, ACER2, SYNM, EOMES, PNMA3, CSGALNACT1, SLC2A3, IGF1R, FAT1, PLSCR1, HSPG2, CIROZ, MAP2K2, ZNF33A, VEPH1, HOXB6, ECSCR, PRPS2, SEMA6A, FMNL3, MAP3K1, WDR36, ANKRD36C, PRSS23, TMEM147, MYO1B, SH3BP1, RALGAPA1, CBX2, SCNN1D, SMC1A, FAM184A, CCDC85B, CFI, RFWD3, CLCA2, ID4, ZNF254, MEF2C, CSAD, NOTCH3, CDCA3, CASP4, SLC7A4, MFAP3, MTHFD2, SHC3, FAM217B, PLA2G15, PLEKHA8, SLC7A14, CDK14, NLGN4Y, FBN1, UBE2C, HECTD4, SHISA9, HELLS, UBE2Z, UBE2QL1, ACOT8, DUOX1, ZBED5, TNIP3, LRIG3, MYH6, POLE, SUSD5, TMED3, ATF7IP2, AURKB, IFI27, NUP205, NMNAT2, FLNA, IGF2BP1, MRPL34, SLC38A5, CYP27C1, UQCRQ, NKD1, HOXA3, LPAR3
